Source: Rummagene, which extracts columns of genes from supplementary tables. Genes are given as human symbols even where the study used another organism, and not in the table's order.

Genes (8): IL6, CXCL8, JUN, HSP90AA1, STAT1, MMP9, IFNG, CCL2
Column: 8361431.f1.doc-0-Gene_symbol; ECAM2022-8361431.nxml--Gene_symbol; ECAM2022-8361431.nxml--Target
Caption: Supplementary 1: core target gene. Supplementary 2: the active ingredients from TCMSP database. Supplementary 3: the active ingredients from TCMID database and relevant literature. Supplementary 4: the active ingredients from ETCM database and relevant literature. Supplementary 5: core active components. Supplementary 6: differential genes of GC overlapped by TCGA and GEO. Supplementary 7: 121 composite targets of drug pair of AM-CPV and GC. Supplementary 8: filter once after the 30 core target gene of AM-CPV and GC. Supplementary 9: filter twice after the 8 core target genes. Supplementary 10: drug pair of AM-CPV and intersection GC of core target genes. Supplementary 11: molecular function (MF) of GO enrichment analysis. Supplementary 12: cellular composition (CC) of GO enrichment analysis. Supplementary 13: biological process (BP) of GO enrichment analysis. Supplementary 14: core targets-signal pathways of KEGG enrichment analysis. Supplementary 15: the results of drug and disease molecular docking. Supplementary 16: the diagram of core signaling pathway.   Click here for additional data file

Paper: PMC8938068
